Paper: PMC6071912
Source: Rummagene, which extracts columns of genes from supplementary tables. Genes are given as human symbols even where the study used another organism, and not in the table's order.

Column: NIHMS75913-supplement-Supplementary_Information.docx-4-Gene
Caption: I deficiency in muscle and fibroblasts (42% and 38% of the controls’ mean, respectively; **Suppl. Table S1**)
Genes (5): NDUFAF6, PDP1, UQCRB, NDUFB9, TMEM70
